Paper: PMC12165835
Source: Rummagene, which extracts columns of genes from supplementary tables. Genes are given as human symbols even where the study used another organism, and not in the table's order.

Column: CCS3-19-e70022-s003.xlsx-diff-Table_S5_List_of_Differentially_Expressed_Genes_Identified_Between_Control_and_MN_Model_Groups_from_RNA-Seq_Analysis
Genes (949): ABCE1, ACADSB, ACAP3, ACLY, ACOT9, ACSL4, ACTBL2, ACTR1A, ADAM29, ADAMTS15, ADAMTS4, ADAT1, ADCY2, ADGRL4, ADH1C, ADORA2B, ADPRS, AFTPH, AGFG1, AGMAT, AGPS, AGTR2, AIFM1, AK4, AKAP19, AKIRIN1, AKR1A1, ALB, ALDH18A1, ALG14, ALG2, ALMS1, ALYREF, AMACR, AMD1, AMMECR1, AMOT, ANAPC10, ANKDD1B, ANKRD11, ANKRD18A, ANKRD50, ANO9, ANXA5, AOX1, APEH, APOF, APP, ARB2A, ARHGAP4, ARHGEF28, ARL10, ARL2, ARL8B, ARMCX4, ARMH1, ARSF, ARV1, ARVCF, ASAH2B, ASCC1, ATAD1, ATF7, ATF7IP2, ATP5F1C, ATP5PD, BBS5, BCAP31, BCAR1, BCL10, BCL2L11, BDH2, BECN1, BEND7, BHMT, BICDL2, BPIFB6, BRCA1, BRIP1, BTBD19, BTN3A1, BTN3A2, C10orf88, C11orf96, C17orf58, C1orf216, C21orf91, C22orf42, C2orf69, C8orf82, CAB39, CANX, CAP2, CBX1, CCDC134, CCDC17, CCDC183, CCDC24, CCDC80, CCL27, CCNB1, CCR10, CD151, CD19, CD2AP, CDC123, CDC37L1, CDC40, CDC42SE2, CDH9, CDIPT, CDK10, CDK9, CDX4, CEMIP2, CENPQ, CEP104, CEP135, CEP295NL, CERS2, CFAP57, CFAP61, CHAC2, CHAT, CHD3, CHD8, CHST6, CIAO2B, CITED1, CITED4, CKLF, CKLF-CMTM1, CLCN4, CLDND1, CLEC18A, CLEC18B, CLIP1, CLN3, CMA1, CMPK1, CNBP, CNOT8, CNPY3, COL24A1, COL4A5, COL8A2, COMMD8, COP1, COPS4, COTL1, CPO, CPSF1, CRELD2, CS, CSKMT, CSRNP3, CSTF3, CT47A10, CT47A12, CT47A3, CT47A6, CT47A9, CTBP1, CTNNAL1, CTNS, CTR9, CUEDC2, CUL2, CUL5, CXCL1, CXCL3, CXCL6, CXXC5, CYB561, CYBC1, CYP20A1, CYTH4, DAPK1, DBT, DCAF16, DCK, DCLK2, DDX19B, DDX21, DDX46, DDX60, DEAF1, DEDD, DEFB129, DEFB132, DENND1B, DENND2D, DEPDC7, DGAT1, DHRS11, DHTKD1, DHX8, DKC1, DNAH5, DNAJC16, DNAJC21, DNAJC25, DNM1, DNMT3A, DNMT3B, DOK4, DONSON, DTX4, DUS2, DUSP9, DYNC1I2, DYNC2I2, DYNLRB1, EARS2, EBP, EDEM3, EEA1, EFCAB14, EFHB, EHMT1, EIF1AX, EIF1AY, EIF2B1, EIF2B3, EIF3M, EIF4A3, ELMO3, EMC8, ENDOU, ENTPD1, ENTPD7, EPC1, EPHX1, ERCC6, ERGIC1, ERO1A, ESRP2, ESS2, ETF1, EVI5, EVPLL, EWSR1, EXO1, EXOC3, EXOC6, EXOSC9, EXT2, FADD, FAM114A2, FAM193A, FAM221B, FBLL1, FBXL15, FBXW11, FBXW5, FEM1C, FER, FFAR4, FGFR4, FGGY, FHIP2A, FIGNL2, FKBP2, FKTN, FMNL3, FNTA, FOSL2, FST, FUCA1, GABBR2, GAL3ST1, GALNT12, GALNT6, GALNT9, GALT, GAN, GARIN4, GAS1, GATA3, GATD3, GBGT1, GCLM, GCN1, GCNT1, GCNT4, GDI1, GDI2, GDPD3, GHDC, GINS2, GJA5, GJC1, GLRX3, GLTP, GLUD2, GLUL, GLYATL3, GLYR1, GMEB1, GMFB, GMPPB, GNAQ, GNL3L, GNPNAT1, GNRH2, GOT2, GPAM, GPAT3, GPD1L, GPN3, GPR161, GPSM1, GPX1, GRIA1, GRIA3, GRPEL1, GTF3C6, GTPBP4, GUCA2A, GUCD1, GUF1, GXYLT1, H1-0, H2AC21, H2AC8, H4C14, HAVCR1, HBB, HCAR1, HDAC6, HDAC8, HDHD3, HECTD3, HEPHL1, HERC6, HERPUD1, HIGD1A, HK3, HMGB2, HMGB3, HMGN2, HNMT, HNRNPDL, HSD17B2, HSP90AB1, HTRA2, ICMT, IDI1, IFT25, IGFBP7, IL27, IL36R, ILK, IP6K1, IPO13, IQSEC2, IRF4, ITGA4, ITM2C, IWS1, JADE2, JADE3, JAK1, JMY, KCNN3, KCTD11, KDM2A, KDM3A, KDM5C, KIAA0319L, KIF12, KIF15, KIF1C, KIN, KLC2, KLC4, KLHDC3, KLHDC4, KLHL27, KLHL9, KLRC2, KRABD4, KRT81, KRTAP10-6, KRTAP5-1, KYAT1, LARP1B, LAS1L, LCAT, LCLAT1, LCMT1, LCN2, LDAF1, LMNTD1, LMNTD2, LMOD1, LNPEP, LRBA, LSM6, LTN1, LY6E, LYRM1, LYRM7, LYSMD1, LZIC, LZTS2, MAF, MAGIX, MAGOH, MAGT1, MAN2A1, MAP3K12, MAPK8, MBIP, MBTPS1, MCM3AP, MCOLN2, MCTS1, MCUB, MED12, MED14, MED27, MED7, METTL6, MIER3, MIGA1, MIIP, MINDY1, MIOX, MIXL1, MLLT3, MOB1B, MORC4, MORF4L2, MORN3, MPST, MRAP2, MRNIP, MRPL50, MRPL9, MRPS26, MRPS34, MRTFB, MRTO4, MSMO1, MST1, MSX1, MT1A, MT1B, MT1E, MT1G, MT1H, MT1M, MT2A, MTHFR, MTNR1A, MTX3, MUC22, MXRA8, MYL6B, MYO1B, MYPN, MZT2A, MZT2B, NAA20, NAA35, NABP1, NADK2, NAE1, NAV2, NBEAL1, NBPF11, NBPF15, NBPF3, NCK2, NDE1, NDUFA12, NDUFA2, NDUFB11, NDUFS5, NENF, NFATC3, NFKBIL1, NFYB, NHSL3, NIN, NKD1, NKD2, NKRF, NLN, NLRC5, NME3, NME4, NMT2, NOB1, NOC3L, NOL8, NOL9, NOLC1, NOMO1, NOMO3, NONO, NOP16, NOP58, NOXA1, NPIPA1, NPIPA3, NPIPA7, NPIPB4, NPM1, NRIP1, NSD2, NSMCE4A, NSUN2, NT5C2, NT5E, NUTF2, OAF, OGA, OR13H1, OR1A2, OR52M1, ORAI3, ORC3, OSGEP, OSTC, OTUD3, OTUD4, OVOL1, OXSR1, P4HA2, P4HB, PABPC1L, PABPC1L2B, PABPC4, PACS2, PAFAH1B1, PAFAH2, PAGE2, PARD3, PARP11, PARP3, PARVB, PATZ1, PAX2, PBX3, PCDH12, PDCD11, PDGFC, PDSS1, PDZD7, PDZK1IP1, PECAM1, PES1, PFDN1, PFDN4, PFN2, PGAM1, PGAM4, PGAP2, PGGT1B, PGP, PHETA2, PHKG2, PHLDA3, PHPT1, PI4KA, PIDD1, PIGR, PIGW, PITHD1, PJA1, PJA2, PLA2G15, PLAA, PLCD3, PLCE1, PLEKHA7, PLEKHB1, PLEKHB2, PLEKHH2, PLK1, PLK2, PLRG1, PLS3, PLSCR2, PMM2, PNRC2, POLR1E, POMT1, PPARD, PPIH, PPP1R3C, PPP1R8, PPP2R3B, PPP2R3C, PPP2R5D, PPP3CB, PPY, PQBP1, PRDM15, PRDM2, PRDM4, PRDX4, PRELID2, PRKACB, PRMT3, PRMT9, PRPF4, PRPF40B, PRPS1, PRR14, PRR16, PRRC1, PRXL2B, PSKH1, PSMA5, PSMD1, PSMD12, PSMD14, PSME3, PTAR1, PTP4A2, PTPA, PTPN5, PTPRB, PTPRF, PUM3, PUS7L, PYROXD2, PYY, QPRT, QRFP, QRICH2, R3HDM2, RAB1B, RAB3GAP1, RAI1, RALGAPA1, RAP1GDS1, RAPGEF3, RARG, RASA1, RASSF6, RASSF7, RBBP5, RBM27, RBM3, RBM7, REEP5, RER1, RERE, RETREG1, RFX5, RGPD6, RGS11, RHOD, RIPK4, RLIM, RMND5B, RNASEH1, RNF141, RNF182, RNF40, RNF5, ROMO1, ROPN1L, RPAIN, RPF2, RPL13, RPL26L1, RPL39, RPL41, RRAS2, RRN3, RSRC2, RTCA, RTCB, RUFY3, SALL1, SAMD8, SAR1A, SAR1B, SAT1, SCAMP3, SCGB1D2, SDR39U1, SEC14L4, SEC14L6, SEC23IP, SECTM1, SELENOI, SELPLG, SEMA4D, SERPING1, SFXN3, SGSM2, SH3BGRL, SH3KBP1, SH3PXD2A, SHARPIN, SHROOM2, SIAH1, SIGIRR, SIK2, SIL1, SLC12A4, SLC16A1, SLC16A10, SLC16A12, SLC1A1, SLC23A3, SLC25A16, SLC2A5, SLC30A5, SLC30A9, SLC35A3, SLC35A4, SLC35E3, SLC38A8, SLC39A1, SLC39A13, SLC45A1, SLC47A1, SLC49A3, SLC6A7, SLC7A11, SLC9A8, SMAD5, SMARCA1, SMARCAD1, SMARCB1, SMARCC2, SMARCD2, SMC5, SMG5, SMIM10L2A, SMIM20, SMIM3, SMS, SMUG1, SNF8, SNTB2, SNX17, SNX24, SNX29, SNX32, SPATA17, SPATA21, SPPL3, SPR, SPZ1, SREBF2, SRGAP2B, SRP19, SRSF10, SSR2, ST6GALNAC4, STAT2, STAT3, STAT5B, STEAP3, STEEP1, STK36, STK4, STPG4, STRN3, SURF4, SUSD2, SVBP, SVIL, SYDE2, TACC3, TAF12, TAF1C, TAF6L, TAFA2, TALDO1, TAOK1, TAOK3, TATDN3, TBATA, TBC1D13, TBC1D22A, TBC1D8B, TBC1D9B, TCEAL5, TCEAL8, TCIRG1, TCTA, TECTA, TENM2, TENT5B, TESK1, TGFBI, TGFBR1, TGFBR2, THAP11, THAP2, THBS3, THG1L, THNSL1, THRAP3, TIMM17B, TIMM23B, TIMM8A, TKFC, TLR3, TLR9, TM7SF2, TM9SF3, TMA16, TMBIM6, TMCO1, TMEM109, TMEM165, TMEM175, TMEM250, TMEM254, TMEM267, TMEM39B, TMEM53, TMEM59, TMSB4X, TMSB4Y, TNFAIP8, TNFRSF8, TNNI1, TOB1, TOLLIP, TOM1, TOMM22, TOMM5, TOMM6, TRABD, TRAPPC11, TRAPPC2, TRAPPC6B, TRIM2, TRIM33, TRIM38, TRIM54, TRIM59, TRIM66, TRIP13, TRMT2A, TRO, TSC22D3, TSN, TSNAXIP1, TSPAN5, TSPO2, TTC12, TTC21A, TTC27, TTC28, TTLL9, TUBGCP2, TUT7, TWF1, TXN, TXNDC15, UAP1L1, UBA1, UBA7, UBC, UBE2A, UBE2B, UBE2D2, UBE2K, UBE2L3, UBE2N, UBIAD1, UBQLN3, UBR4, UBXN8, UFD1, UGGT1, UGP2, UGT1A1, UNC5C, UNKL, UQCRQ, USP11, USP46, USP47, USP51, UTF1, UTP11, UTP14A, UTP15, UTP3, UVRAG, VAT1, VCPKMT, VDAC1, VGLL4, VRK2, VTI1A, VWA2, WAPL, WBP1L, WBP2, WDR36, WDR43, WDR5, WDR55, WNT10A, XG, XIAP, XRCC4, XRN2, YOD1, YWHAH, ZAR1, ZBED3, ZBTB35, ZC3H12A, ZC3H15, ZCCHC17, ZDBF2, ZDHHC16, ZDHHC8, ZER1, ZFHX3, ZMIZ1, ZNF133, ZNF185, ZNF200, ZNF26, ZNF268, ZNF280B, ZNF286A, ZNF33B, ZNF35, ZNF362, ZNF451, ZNF488, ZNF502, ZNF511, ZNF648, ZNF674, ZNF688, ZNF747, ZNG1B, ZNG1E, ZNHIT6, ZXDA, ZZZ3
